Paper: PMC5000501
Source: Rummagene, which extracts columns of genes from supplementary tables. Genes are given as human symbols even where the study used another organism, and not in the table's order.

Column: 12885_2016_2716_MOESM3_ESM.xlsx-miR_down_mRNA_up-Unnamed_1
Genes (27): TNC, DSG2, SPP1, FSTL4, IFI44L, COL4A6, CXCL1, CXCL8, CXCL13, BST2, PTHLH, COL5A1, ODC1, PLAU, GSDME, NELL2, IGFBP3, MMP13, COL4A1, INHBA, COL5A2, LAMC2, MMP10, HMGA2, GREM1, FSTL1, COL11A1

Column: 12885_2016_Article_2716.nxml--Bioinformatics_Prediction
Caption: for the development of this putative MRMs list. This putative MRMs list consists of **2**  Putative microRNA-mRNA regulatory module defined by microRNA down-regulation and mRNA up-regulationamRNA (up)bCOL4A6COL5A1COL5A2CXCL1CXCL13DFNA5FSTL4HMGA2IFI44LIGFBP3LAMC2ODC1
Genes (5): IFI44L, CXCL13, CXCL1, ODC1, FSTL4

Column: 12885_2016_2716_MOESM2_ESM.xlsx-miR_up_mRNA_down-Unnamed_1
Genes (37): ALOX12, CEACAM7, FLG, ID4, TGM1, EMP1, CRISP3, TMT1A, PPP1R3C, NEBL, LEPR, ABCA8, SPINK5, TNXB, ADIPOQ, KRT4, HPGD, KRT15, MAL, GPD1L, CEACAM5, CYP3A5, NMU, PEG3, ADH1B, CLCA4, SCEL, GPX3, PTN, HLF, MGLL, ZNF185, CYP4B1, ATP1A2, TMPRSS11D, CILP, CLU
